Paper: PMC5655919
Source: Rummagene, which extracts columns of genes from supplementary tables. Genes are given as human symbols even where the study used another organism, and not in the table's order.

Column: BJH-179-308-s001.docx-0-Gene
Caption: of which were platelet related and 24 were non‐platelet related (Table 1 and Table **S1**)  Table S1. List of 87 predisposing genes including their NM accession no. and reference of associated inherited bleeding disorder. Table S2. All class 3, 4 and 5 variants (total = 353) identified in the patients (n = 156)  Click here for additional data file
Genes (87): DTNBP1, PLA2G4A, LYST, F2, COL5A2, STX11, STIM1, F10, FYB1, SRC, MASTL, PLAU, ITGB3, GATA1, F7, RASGRP2, ADAMTS13, ABCG8, F8, F5, F11, SLFN14, FGG, BLOC1S6, FGA, NBEA, HPS6, VPS33B, ITGA2, AP3B1, F2R, TBXAS1, SERPINE1, FERMT3, SERPINF2, FLI1, STXBP2, HPS3, F2RL3, P4HB, VWF, ANO6, RUNX1, FLNA, ETV6, WAS, PRKACG, ITGA2B, COL3A1, HPS4, COL5A1, ANKRD18A, FGB, BLOC1S3, COL1A1, HPS1, ABCG5, ACTN1, ADRA2A, VIPAS39, ENG, F9, F13A1, UNC13D, GP1BB, GP1BA, MPL, TBXA2R, HPS5, ORAI1, GFI1B, ACBD5, GP6, SMAD4, CYCS, HOXA11, P2RY1, MYH9, PTGS1, GP9, F13B, TUBB1, ANKRD26, ACVRL1, ABCA1, P2RY12, NBEAL2

Column: BJH-179-308-s001.docx-1-Gene
Genes (78): ITGB3, VWF, TUBB1, NBEAL2, F7, NBEA, F11, F13A1, FLI1, HPS6, SMAD4, COL1A1, ANKRD18A, ADAMTS13, P4HB, VPS33B, RASGRP2, VIPAS39, GP1BA, FLNA, F10, DTNBP1, STX11, PLAU, MASTL, F2RL3, ANO6, BLOC1S3, UNC13D, FGA, LYST, SLFN14, ETV6, HPS3, F8, WAS, P2RY1, F2R, ABCA1, STIM1, ACVRL1, COL5A1, ANKRD26, FGG, TBXA2R, MYH9, GP6, SERPINF2, ABCG8, AP3B1, COL5A2, TBXAS1, ACTN1, ABCG5, ITGA2, SERPINE1, HPS5, FYB1, P2RY12, F5, PTGS1, ENG, PLA2G4A, F9, HPS1, HPS4, GFI1B, FGB, GP9, RUNX1, GATA1, COL3A1, MPL, FERMT3, STXBP2, F13B, ITGA2B, HOXA11
